Gene lists read by software from the paper's tables and supplementary files (Rummagene). Names were converted to human gene symbols, whatever the organism studied; row order is not kept.

Genes (462): HLA-DPA1, NELL1, C4A, CTSH, NUPR1, TEX29, DAW1, BRAT1, JAK2, C1orf216, PLCH2, CHRM2, CEP57, CSGALNACT1, RNF121, ARHGAP4, CCDC181, SEC24D, KLK7, GRM8, H1-10, STON1, SCN1B, ZMYND10, VXN, SYT6, WDR19, GSTM2, RYR1, OSTF1, PLEKHH3, NFIA, NME4, TSPAN18, BTN2A2, TMEM145, MGP, RUNX2, TP53TG3, CD99, CTC1, PHF11, SYTL4, LRCH1, CPSF4, KLHDC8B, AEBP1, CCNYL1, RADIL, OSTN, CREG2, SRGAP1, RAD54B, PLAGL1, COL20A1, POR, ID4, RFX5, C1QL2, MAPT, MOXD1, FDXR, LPL, TWIST1, CARD9, RALGAPA2, SERPINF1, SLC25A37, GFAP, CDC42SE2, MACIR, CEP95, ARPP19, OR14I1, NDST4, TRIM26, OSGEP, INSYN2A, DDX59, MEGF11, HDAC4, ACRV1, ZMAT1, DYNLT5, TMSB10, ULK3, RIN1, KCNIP4, TENT5A, CAB39L, CES2, GNB5, KCTD8, CSTB, GSTO2, RPL13A, DCLRE1B, BRINP3, LDB2, DHX35, TBL1X, CYP26B1, LIPH, TNFRSF11A, PDLIM5, FHAD1, PAWR, ARRDC4, ERC1, PTH1R, EFNB2, UBA5, CADPS2, MYL6, GABRQ, PENK, RMDN2, GMIP, FGL1, C5orf24, ZIC1, LHFPL3, CYRIB, PAK1, CMYA5, RSRC1, BSPRY, SNCAIP, TAGLN2, CD44, RAPGEF2, CALM3, RTL6, RMI2, SLC9A7, METTL21A, GPRIN3, FAM13A, STAT6, XKR4, N4BP2, MAOB, ILDR2, RAB27B, ANGPT1, F12, LRATD1, COA3, GRM4, CHIC1, SAFB2, EEPD1, MXD4, ETV1, IPCEF1, ANO3, ECEL1, PYGO1, BCL7C, ACSM5, NKAIN4, SEC16B, MICAL2, ADAMTS8, PIANP, PCDH1, PPP1R35, TUBB2A, MYBPHL, PLAUR, CDK5, MDK, ZSCAN5B, STX8, BCAN, GSTA3, DPP6, SEMA5A, PTCHD4, FOXP2, PPM1M, KCNH7, DGKB, ELAVL4, GUCY1A1, PEG10, PTH2R, NFIX, PWWP3B, PGA3, XKR9, PRSS2, CIMAP3, PFDN5, PLXDC2, LSAMP, UMODL1, LRRK1, DENND2B, TIMP1, GYPB, C1orf162, HSPB1, ST6GALNAC5, EIF4EBP1, TINCR, SLC20A1, PCDHGC5, STARD4, SLC38A1, RASGRP2, CH25H, NOS2, MX1, TMEM81, MAMLD1, ADCY7, HOMER3, INTU, WDR36, CIDEB, HLA-DPB1, RAB3D, EARS2, PSMG2, ENC1, CABCOCO1, CRACD, SBSN, TSHZ2, ATPSCKMT, ATP2A2, ACAT2, IQCK, DTNB, DDX55, WDR75, SEH1L, GALP, NPL, PID1, ADI1, TOMM34, ATP2B4, TMX4, FANCI, SMAD9, SSTR2, KCTD12, SSBP2, MARCO, GMNN, FST, PDCD5, RPS8, SLC39A2, GGCX, IFT81, FOXD4L3, APLNR, GSE1, EPHA8, ZIM2, UXS1, DNAH6, DMRT3, ISLR, CCKBR, OAZ2, PLCD3, SBNO1, ZCCHC8, NAAA, MGST2, MEIS2, LRAT, SLC17A6, ARMCX2, CYP2E1, HSPBAP1, BMP4, ATP2B3, KCNK13, TNFRSF4, PIRT, HTR2C, MCHR1, C20orf96, IL6R, DDAH2, ABHD4, PHLDA2, SULF1, NEURL1B, UIMC1, SOST, TLL1, UBE2S, TRPC3, ZNF365, YIPF1, GRP, THOC2, FSTL1, PLEKHH2, CFAP210, MYL3, CLEC2B, SLIT1, POFUT2, CCND1, UBFD1, PRSS1, LRP8, SLC3A2, BMP8B, EGFL6, H1-0, NT5DC3, PPP1R42, ENTREP2, TMEM268, MS4A4A, RAB29, SIPA1L3, BANK1, SMPX, HDAC5, HLA-DRB1, IP6K2, CHSY3, RARB, NXPH3, VCPKMT, SPRR2G, CMC4, ANXA6, TRPM3, C8orf34, RYR3, WIPF2, INHBA, SEZ6L, NPNT, ZNF20, TPBG, ETV2, AP1S1, IL13RA1, ZFAND6, MEF2A, SV2C, SST, DPF3, APMAP, ZNF684, PDZD2, KCNV1, TDRD9, EIF3E, ADO, CD70, SACK1D, WTIP, CRABP1, RPL10A, KIRREL3, NOP53, PABPC1L2A, PRRX1, CRYM, DHDH, CXCL16, ENTREP1, SHD, KATNAL1, STK33, AIM2, TLX2, CCDC191, TBL1Y, PKP1, DNPEP, DACH2, NRN1, FANK1, CLEC4G, CRISPLD1, GABARAP, SLC22A4, FAM86B1, FARP1, KCNG1, LIX1, CAPG, TRHR, WLS, LTK, PDPN, PTCHD1, FKBP11, CDKN2D, DCAF4, P2RY2, RHEBL1, CMTM3, HSD17B14, SLC12A8, HTR3A, MS4A7, NPY5R, CCDC85C, SYT12, RETREG1, LGALS3, RHO, TMEM181, MINK1, HTR7, CD74, ATP6V1C1, NPTX2, MFN2, HSF4, DCC, CUX1, DENND6B, RFC3, TMCO4, PKN1, LYVE1, ARL4C, DAB1, CHD9, KIRREL2, NDUFC2, RPL4, LYRM4, RGS9, KBTBD3, B3GNT7, CFP, MICA, KIAA1549L, VSIG4, ENO4, MT1F, PRSS3, GJB5, SAE1, TAMALIN, MAL2, CLEC18B, ZNF395, CTXN1, LUC7L, LY6D, CELSR1, RGS22, GALNT13, OXCT2, GALNTL5
Column: media-2.xlsx-Individual_gene-g_associations-Unnamed_1
Caption: The statistical overrepresentation results are provided in full in a **supplementary data file**

Genes (444): PIRT, KCNMB4, SAFB2, DDAH2, ATP2B4, CRYM, HSPB1, LRRTM4, DTNB, ULK3, ZMAT1, UXS1, IPCEF1, TMPO, BRAT1, SVOP, BACE2, ATP6V1C1, ARRDC4, KCNV1, LIX1, GGTA1, SV2B, SAE1, TIGD3, OSTF1, ADM, OLFM3, GALNTL5, TDRD1, BTN3A2, TAFA3, ITGA7, SEMA4F, SLC38A5, MS4A7, NDST4, SOX11, HTR2A, RABEP2, HTR3B, SLC25A37, NETO2, CA10, SPHKAP, BCAR3, PRPH, NPC2, CREG2, NIPAL2, PHLDA2, HOMER3, CCDC3, RTKN2, CCNYL1, EPHX4, INSYN2A, MICA, EEPD1, AQP9, C1S, SCLT1, STAMBPL1, CFAP144, ZFYVE9, CMTM3, GABRA4, SLC39A10, SUSD5, KCNH1, CES2, RHEBL1, SLC6A7, ARPP19, TAMALIN, PIK3R1, MYBPC1, RAPGEF2, COPZ2, GSE1, CERS6, HLA-DRA, NPY1R, ST3GAL5, TLCD4, UBXN10, IFNLR1, MKX, DENND4A, MARCO, ARHGAP29, CHI3L1, LAMA4, MEGF11, CDK2AP1, LPL, ITPKC, SMAD9, LRATD1, IL13RA1, SAG, FAM171A2, B3GALNT2, TSKU, FSTL1, DGKB, PLEKHH2, TSPYL5, GMIP, MACIR, DDX59, NLRC4, RAB27B, TNPO1, CHRM2, RARRES1, FSTL4, ENO4, COL12A1, ZNF223, RHO, CSGALNACT1, KIAA1549L, DACH2, RMI2, CLEC2B, C8orf34, RGS9, ITPKA, RMDN2, NMB, FILIP1L, LANCL3, PLXNA1, CCDC68, PAWR, CMC4, CBLN1, CABCOCO1, SLC16A14, PRNP, FKBP5, TMEM45B, MAPK11, PEG10, UBL3, STAT4, NREP, RGS4, TSHZ2, PCDH19, SLFN5, SPICE1, FBLN2, PACSIN3, PDZD2, OTOGL, CCND1, FHAD1, HLA-DMB, GMPR, PCOLCE2, WSB2, KRT17, NPPA, ELOVL7, NUAK1, CASQ1, TIMP1, DCAF4, FXYD6, JDP2, ADCY8, PTTG1IP, MRTFB, BTN2A2, RFX5, LYRM4, ELAVL4, NOS2, TBL1Y, CCKBR, CH25H, BANK1, ANO3, KIF17, TMCO4, DDX55, CIDEB, CYP26B1, FANK1, CD74, CHST10, LY6D, MICAL2, ZFAND6, LOXL1, NXPH3, C1R, ANXA5, CLDN5, METTL21A, FOXP2, TEX29, SYNE4, CADPS2, CRABP1, GABRQ, KCNIP4, PCDHGC5, ASPSCR1, CPNE8, APMAP, RAB11FIP1, CYRIB, CFAP45, MICB, GRM4, CHSY3, SHROOM2, NEURL1B, SEMA3C, WIPF2, TMEM145, DGKD, SEZ6L, LRRK1, FST, RPS19, NEXN, RASAL3, PLEKHA4, TYRO3, SNCA, CHML, LUZP2, PKIB, ATP2C2, DNPEP, BEND5, CD44, CANT1, INHBA, PAK1, CHL1, L3MBTL4, SERTAD4, EARS2, GARIN5A, KCTD12, KCTD8, NEB, HTR3A, MAL2, OPN3, MLIP, DYNLT5, TRPC4, NAGPA, POLR3G, PRCP, C11orf96, CAPS2, NPTX2, LRP8, TRIM48, CCN2, PRKCD, GFRA1, NELL1, MSANTD1, TMEM81, EML4, STEAP2, C4A, OR14I1, PTPRO, HLA-DPA1, NRN1, CHRNA3, PWWP3B, PKD2L1, STON1, GNB5, TTC29, SHD, SYN2, CCDC77, CFAP52, SH2D5, RAD54B, ADAMTS8, ABHD13, ANGPT1, WDR36, BCAN, PRKCA, SEMA5A, RPLP2, EMILIN2, FAM162B, CYP2E1, THRB, PDCD5, CPNE5, IGSF3, SRPX, ARMC10, PTCHD1, VPS26B, RASSF8, TSPAN4, RHOC, PLCD3, HLA-DRB3, PLAGL1, EFNB2, ABHD4, ABTB2, SBNO1, NUPR1, PTGFRN, MKRN2, LMCD1, RETREG1, HTR1E, RPL4, ADAMTS3, HLA-DRB1, XKR9, HLA-DOA, SERPINF1, SLC30A3, SUSD1, STAT6, GFAP, NNMT, RARB, DBI, DHRS3, PCDHAC2, C1QL2, CUX1, RFTN1, NICN1, PMEPA1, NGEF, MAP3K3, SPARC, BEND7, NPNT, SERPINA1, ATRNL1, ZNF365, RASD1, TRPM3, TNFRSF11A, EEIG2, HTR1F, THBS4, SCN3B, GGCX, CSF2RA, TP53TG3, DNAH6, SLC35F3, ENC1, YIPF1, HLA-DPB1, RNF152, ST6GALNAC5, SLITRK2, EEF1E1, ADO, PPP1R14C, NWD2, LST1, F5, KMO, LRRC56, PID1, APLNR, ZNF497, SCAF11, VSIR, RPL13A, TYRP1, TBL1X, HRH1, NEK2, PPP3CA, RAB3D, MYBPHL, MDK, PLAAT5, TPBG, MYL6, RAB29, BMPER, VWA2, GSTO2, LDB2, DCDC2, AHR, GABRG1, SEC16B, NAPEPLD, GPR183, CTXN1, FAM13A, ARHGEF10L, NPY5R, PANX1, CAMKK2, MS4A4A, ACTR10, SEC24D, CRISPLD1, C2CD4C, RTL6, APOL6, SYT6, B2M, KLHL35, ARHGAP27, TLCD3B, NEUROD6, PLAUR, GALNT13, CLEC4G, APLN, FBP1, CDC42SE2, RORB, TOX, TUBB8, CACNG3, LTK, CEACAM19, GCNT4, PDCD6, TENT5A, SEH1L, SMIM43
Column: media-2.xlsx-Individual_gene-g_associations-Unnamed_8
Caption: The statistical overrepresentation results are provided in full in a **supplementary data file**

Genes (483): POTEF, FANK1, AS3MT, CTSH, NPTX2, HPCAL1, C1orf216, ANO3, LRCH1, HDAC5, ANO10, DCPH1, TUSC2, SMYD2, ACRV1, RBBP4, RASSF3, ANKFN1, TMSB10, KRT1, NKAPL, LRAT, SCN1B, PRSS23, PLA2G4A, USP1, CCDC177, DYNC2I2, NELL1, ADCYAP1R1, SETBP1, NCOR1, TTC23L, TINCR, TNFRSF10B, OR6C2, DENND6B, GALNT16, AEBP1, PLEKHH3, ANKRD50, LPP, PARVB, SCARA5, TMEM268, WFDC2, NQO1, PPM1M, GSTM2, TPI1, DBX2, PDGFD, CADPS2, IL17RB, RASL12, MT1G, TSPAN33, IL20RA, LXN, SYT10, CAB39L, SLC15A3, TRIM22, RAB34, COA3, STK33, LGALS8, CPSF4, TPH2, NWD1, KCNC1, NRIP1, SEMA5A, CCDC80, PCDHGB2, AUNIP, HTR7, HSPBAP1, SERPINF1, LSAMP, VWA3A, PCSK5, SMOC1, FZD6, SULF1, RPL12, TECTA, PGP, TP53I3, MT1F, MXD4, TCEA3, THOC3, SNCG, PLSCR4, SLC38A1, MCF2L, PDSS1, GREB1L, TC2N, PLK2, PDZRN4, CFAP54, ANXA6, OLFM1, RS1, PDLIM3, MGP, EPDR1, FSTL5, DEFB124, HSPB8, ENO4, VCPKMT, AQP1, ST6GALNAC2, CFAP210, PLCD3, DZIP1, TEX26, DTNBP1, RFX3, CAVIN3, LYSMD4, EBPL, MIF, BMP4, TSPAN16, ETV3, SYNDIG1, GPR26, PDLIM5, SRD5A3, FABP1, CYP4F12, YIPF1, ARHGAP28, DDAH1, ANGPT1, SATB1, ASCL2, SRGAP1, TRIM58, CHPT1, DZIP3, OSBPL8, ZWILCH, GPRIN3, SLC20A1, CACNA1F, KCNK1, DRC2, OTUD1, KIF27, RALGAPA1, ZNF449, PLAGL1, NXPH3, SYN3, KLHL8, HHIPL2, EPHA8, KLHDC8B, TCHH, CD99, CHMP1B, DNAH7, KLK7, SCUBE1, FAP, KIAA0319, ELOVL4, CFAP251, ZNF333, GABARAP, PAK1, B4GALNT1, CNR1, MEIS1, SLC3A2, KRT33A, LYVE1, TSPAN2, SCAI, CC2D2A, AP1S2, CLEC4G, AOPEP, TMEM67, CDH10, GUCY1A1, HBQ1, FAM107A, MISP, SLC7A11, IHH, PGA3, NFIX, B3GALT4, DNAH14, ENC1, MDK, COX5B, STK17B, KRT33B, PKN1, TIGAR, YPEL4, LUC7L, ARHGAP42, XKR4, CD70, TAS2R13, C1orf53, IRX3, RYR3, MX1, MGAT4C, ZIC5, CRB1, SLC2A12, AP1S1, HRH3, RGS9, EMID1, LAMP5, DMRT3, TGIF1, ZIC4, FKBP11, PTCHD4, MYOZ3, CCNB3, MXRA8, PCDHB4, RBP1, RAB27B, BCL6, BCL7C, SLC6A17, ADH5, DENND2B, SCG2, ZNF512, HDAC9, LYRM4, SLC39A2, MT1E, RNF121, SLC26A11, CHD9, GRIK1, SDF2L1, TLX2, NAAA, PLTP, CLDN12, GOLM1, RIMS2, SLC9A7, HVCN1, TENM4, MICU3, GALP, TSPAN18, RERG, ADM, ECI1, GOLT1A, ESD, RFC3, ETV2, FAM86B1, FMOD, H4C3, ASPHD1, PRDM5, MYB, COL20A1, SACK1D, SLC39A12, OSGEP, DCLRE1B, PRRX1, CES5A, NR2F2, MME, SLC35F2, CDH12, BSPRY, OPTN, SYTL4, GLI2, MT1M, DNAJC21, WDR19, PHF11, DELE1, GALNT13, CAMKK1, GABRQ, ENTREP1, RIPK2, PTHLH, SEMA6D, PER2, SMPX, TMEM42, TNFRSF4, DDAH2, ZFPM2, ALPK1, HSD17B14, PPP1R17, CCDC181, PRMT8, TLE3, RPP40, CLYBL, SPRR2G, CDK14, BRAT1, OSTN, EMSY, KCTD15, KRT31, PPP1R35, CAPG, KLK8, DPYSL3, IL6R, SHD, PCDH8, SCAPER, SST, RBFOX1, NOP53, SYNJ2, RYR1, PDE10A, HDAC4, FARP1, PAX2, INTU, NHLRC1, P2RY2, NR4A3, SLC22A4, LHX6, PTRHD1, MYLK3, PRMT2, IL17RA, MCF2, BICDL2, FANCI, DCC, CLEC18B, CPLX2, FES, ARHGAP4, PRSS2, ATOX1, BHMT, GNB5, ENTREP2, RBKS, ATP6V0A2, ING1, TRMT11, GEM, RAD54B, NKAIN4, NECTIN3, MAOB, RADX, PRSS1, RUNX2, TAF9B, LGALS3, FERMT2, WDPCP, CYP26B1, SNCAIP, SULT1C4, PTGIS, COL21A1, ATAD2, LIPH, KIZ, VWCE, PAX8, SOST, TCTN1, ASPNAT, U2SURP, ARL4C, SDCBP2, SLC16A6, FOXD4L3, WTIP, DTNB, TMEM47, EPCAM, CDK5, KAZALD1, HPCA, IQGAP2, KCTD8, IGFBP6, NPL, PLXNA3, GNG4, ATP2B2, ZIC1, TLL1, ZSCAN5B, GPR143, ZNF395, GJB5, SKAP2, ZNF45, ADAMTS19, NKAIN3, WLS, SACS, GRIK2, PRRT3, PRODH2, ADGRA3, GSG1L, TNNT1, ENKUR, CAPSL, BID, MYL3, PPP4R3B, TESC, ITGB4, ATP2B3, TWIST1, POLR3B, DNALI1, FAM163A, ADORA2B, ATP6V1C2, OPCML, GRP, ZC3HAV1, SV2C, DIS3, CEP112, GMNN, UBXN8, PPP1R1A, ZMYND10, ASB2, TNIP3, PRSS3, PDGFC, M1AP, LCN8, SLC17A6, PTPN3, LRCOL1, DYNC2H1, CFAP91, TMEM87B, PKP1, TCERG1L, FAM162A, FABP5, FRAT2, ZNF684, CD38, MOXD1, PNOC, TOMM34, DSP, GRM1, STAG1, ID4, PSD
Column: media-2.xlsx-Individual_gene-g_associations-Unnamed_15
Caption: The statistical overrepresentation results are provided in full in a **supplementary data file**

Genes (28): RAB27B, NELL1, DTNB, NXPH3, PAK1, NPTX2, SEMA5A, YIPF1, ENC1, GABRQ, SHD, PLAGL1, SERPINF1, ANO3, RGS9, KCTD8, GALNT13, LYRM4, ANGPT1, DDAH2, CADPS2, GNB5, CYP26B1, RAD54B, MDK, PLCD3, CLEC4G, FANK1
Column: media-2.xlsx-Individual_gene-g_GWAS-Note_Previous_associations_of_34_genes_in_GWAS_of_diseases_and_traits_listed_in_the_GWAS_catalog_2022-08-15_www_ebi_ac_uk_gwas
Caption: The statistical overrepresentation results are provided in full in a **supplementary data file**

Genes (566): PGA3, BMP8B, TRIM48, PBX4, CDH3, UIMC1, FSTL4, FAM13A, MEIS2, SLC39A2, PLEKHH2, CRYM, STBD1, GNA15, SDSL, NUAK1, DAW1, RPL37A, IP6K2, PDLIM5, RYR3, DDX55, AKAP7, RPL35, DIRAS3, CAMK1G, CD74, CCNB1, APLN, PTH2R, INSYN2A, DDX59, UFL1, TAF4B, CD163, LUC7L, RFK, CD53, SHD, CCN2, WFIKKN2, HS3ST4, CIDEA, DBI, WDR1, CABCOCO1, TDO2, CLEC4G, MORN5, BRINP3, POPDC3, RPS19, HLA-DPB1, ENO4, TFPT, CUX1, GALNTL5, RPH3A, SLC67A1, ADIRF, SMYD2, PCSK5, PGAM5, ATG5, ARMCX2, RPL26, MCHR1, LRRK1, LUZP2, CFAP45, SUSD5, ASGR2, WDR19, NOP16, LIN28B, DLG5, KBTBD3, CACNG3, SMIM43, UBE3D, EMC3, ZNF362, ATG7, LRRC4, RPS20, EPHA8, GRPEL2, NBL1, CFAP300, GSK3B, TBL1Y, GUCA2B, BTN2A2, PTGIS, EHMT1, RARG, HTR3A, TOX3, TMEM243, TIMP1, C8orf34, SMYD4, FRZB, RAP2A, FSTL1, UBE2D4, PLCD3, DENND2D, CTCF, TENT5A, PPM1M, IGFBP3, MYO5B, CEP57, EML4, TRMT10A, RPL13, PWWP3B, ECHDC2, INA, APOL2, CH25H, POTED, EGFL6, MAMLD1, FAM117A, SMPD3, RALGAPA2, PPEF1, PCDHGC5, CDT1, PCDH11Y, TNFRSF1A, TSEN54, WEE1, ARPC4, SSBP2, ATP6V1C1, HLA-DRB1, RRP12, LRAT, CBLN1, OPN3, PELI3, PITPNB, BACE2, AARSD1, EFNB2, P2RY2, RAB3D, TINCR, HLA-DOA, ST6GALNAC5, TUT4, CFAP298, NPTX2, TUSC2, NPNT, CCDC110, DYNLT5, GGCX, TESPA1, CDKN2D, SORBS3, BMP8A, MEF2A, SAMD9L, HMGN1, PSME2, EPHX4, OPTN, PSME3, BRWD3, AIM2, MINDY3, SCAF11, ERMARD, RBM15, FZD7, TMPO, GSTO2, TAGLN2, REV3L, HYAL3, KCNC2, STARD4, GRP, SERPINF1, RWDD2B, MRPS5, CDC42SE2, SPSB2, ITM2A, HYI, ANTXR2, NPY5R, NIP7, ATRNL1, CHRM2, NEK2, TNK1, FAU, LMCD1, ASB6, CHIC1, NDEL1, RAB27B, YIPF1, CIMIP2C, FNBP4, NOP53, B2M, RPS7, CELSR1, ADGRF4, KCNH1, RPL12, RPS10, SBNO1, PENK, STK33, USP37, LAMA4, NEFL, SH3BGRL2, ELMO3, BRAT1, MYBPHL, FCER1G, ZNF365, CHAF1A, CXCL2, NUPR1, LYRM4, CBLN4, MAL2, KCNS1, TMSB10, MARCO, TDRKH, CABP1, FOXO1, LRIG3, RHOC, HRH1, BRD1, SEC14L1, TAS2R30, SAP30L, HMGN2, KCNMB4, ELAVL4, KRT222, LRRC56, MACIR, KLK7, RFX5, KRT5, DTNB, MOB3A, DHDH, PVALB, RGS9, SRP14, BMP4, STEAP2, MYL3, SLC29A4, RPS6, MRNIP, CMC4, COL24A1, KCNC3, PLXDC2, IPCEF1, TEX29, STON1, ANKRD18B, SMPX, MS4A4A, LIMK2, NRN1, SYNDIG1, PHLDA2, TMEM81, TIA1, TIGAR, RETREG2, CDK5RAP2, BNIP2, GABRQ, SMAD9, PREP, RABIF, METTL21A, RAB3B, PTPRK, C5orf24, TAS2R45, THOC2, MOXD1, XKR9, PTTG1IP, ADTRP, KDM4C, MKX, L3MBTL1, LIX1, KCNV1, LOXL1, NPIPB3, PCDHGB4, LTK, CAPS2, RUNDC1, LOXL2, GOLGA8A, VPS26B, CIDEB, NEURL1B, GATB, FBLN2, TPBG, C1orf21, RARB, ADO, ABTB2, ATP8B2, SYCE1, RPL4, OLFML2B, RPL10A, ENTREP2, ZMAT1, KLHL35, PPP1R35, HLA-DMB, UBA5, DACH2, FMN1, FANCI, PRSS16, SCN1A, MFGE8, SAFB2, NETO2, MTRF1L, NDST4, PLAUR, ADRA1D, RHEBL1, EPDR1, TBL1X, DENND11, IQCK, PRUNE2, DKK1, OSTF1, NFIA, HTR1E, RPP40, RIN1, CCNYL1, FREM3, SERPINI2, SIX4, RPL36A, SERTAD4, TIRAP, RPL7, TP53TG3, UMODL1, PABPC1L2A, PLAGL1, SNX10, C1orf162, SCN1B, KCTD12, RPL18, RPS18, ERC1, SMAD7, VXN, VSTM2L, NACA, VANGL2, LRRC4C, RPL30, GALNT13, EIF3E, PRSS3, CCDC25, SOST, KCNC1, SLC20A1, VSNL1, ANAPC4, RPS8, KCNIP4, LGR6, HDAC4, ZNF395, MPND, TUBA4B, RHO, BTN3A2, UBXN10, N4BP2, KIF17, NOS2, HMGN3, LRATD1, SYT12, ECEL1, SEC16B, LAMB3, MIEF1, ADAMTS3, IGFBP6, PIK3CD, SLC25A37, BANK1, TMCO4, PPP2R2B, XKR4, PRKCG, RFXAP, GAP43, FAM181A, CD70, BTG3, DNAJC27, MAP3K5, ANO3, KCNQ5, CADPS2, ALDH7A1, CTXN1, CMTM3, ANGPT1, CA10, RASD1, AHNAK, JAK2, CDK5, CHD9, FOXP1, SYT6, C6orf120, KHDC1, NT5DC3, NPIPB15, RGS22, ALDH2, CEP95, ZNF177, STX2, RAB15, SPCS2, RPL34, CHD1, LUZP1, MAP3K3, APLNR, PAWR, GFAP, OLFM3, RAD54B, ANKFY1, TAMALIN, CCDC191, AQP11, NEDD8, ARHGAP27, FDX2, SPMIP6, GPC2, KIAA1549L, MICU3, CPLX3, C1orf53, RGPD1, LGI3, PDGFRA, ASS1, CCKBR, PDK3, FANCG, SAE1, DUSP3, SEMA5A, BHLHE22, PLK5, ZFP36, PLXNA1, AHI1, TIGD3, STAT6, SLC39A10, AP1S1, WSB2, CENPF, OR14I1, WDR36, SV2C, FAT4, CAPG, ABI3BP, SYNE4, DHRS4, CYRIB, CEACAM19, CHCHD6, THSD4, NPEPL1, ARL5A, DDAH2, MC4R, DGKD, SH3RF1, P2RX5, POLR3B, TRPC3, DYNLT3, C1QL2, DHX8, KCNA1, WSCD2, H1-0, MCM3, MEGF11, TSHZ2, RTKN2, PCDH11X, CFAP144, PCOLCE2, RPS27, MEPE, SORCS1, CCDC39, DLEC1, BEND5, MXD4, RADIL, SEH1L, C4A, SLC49A4, FEM1C, PPP1R14C, OCM2, LPL, SPARC, CALM3, CASQ1, KHDC1L, CACNG2, CHSY3, FJX1, B3GLCT, FKBP1B, ITIH2, C11orf96, COL5A2, ZIM2, PGAP1, DELE1
Column: media-2.xlsx-Individual_gene_morph_means-Note_Individual_genes_with_significant_g_associations_FDR_Q_05_with_the_meta-analysed_regional_morphometry_profiles
Caption: The statistical overrepresentation results are provided in full in a **supplementary data file**

Genes (539): KCNA1, PABPC1L2A, GATB, PDGFRA, HLA-DMB, NPNT, RGS9, LYRM4, INA, MEF2A, SLC39A2, CCDC110, EML4, OAZ2, LAMA4, PTH2R, MCHR1, COL24A1, SAP30L, DYNLT5, CMTM3, BRWD3, EFNB2, NFIA, MEGF11, PAWR, SPSB2, SYNE4, HSF4, RPL37A, PPEF1, SAE1, CMC4, FOXP1, CBLN1, RPL13, ITM2A, MRNIP, EHMT1, PLAGL1, ALDH1A3, POTED, MFGE8, TBL1Y, MOB3A, ATG5, MKX, APOL2, TOX3, XKR4, CHAF1A, CIDEA, SLC49A4, TMCO4, PDK3, GGCX, TFPT, DDAH2, CXCL2, TUT4, CCDC25, SYNDIG1, FANCI, DAW1, NPIPB3, ETV1, EPDR1, OR14I1, RPP40, CDC42SE2, ECHDC2, ST6GALNAC5, ANAPC4, CEACAM19, PLK5, TMEM243, HDAC4, TMPO, ABTB2, STBD1, PSME2, KRT5, RPL12, SMAD7, SLC29A4, WDR1, EGFL6, PPP1R35, SLC38A5, DENND2D, RAB27B, GOLGA8A, GPC2, RPS19, ITIH2, EPN3, SYT6, STON1, ADO, FZD7, PCDHGC5, CHSY3, C5orf24, CCN2, YIPF1, ERC1, DHDH, PTGIS, RIN1, DHRS4, RPL26, ALDH7A1, ADAMTS5, SCN1A, SUSD5, STX2, ASB6, PPP2R2B, PRSS16, RPL10A, AKAP7, CDH3, NOP16, PENK, KHDC1, B2M, PCOLCE2, ALDH2, KDM4C, IGFBP6, SSBP2, HTR3A, TTC21A, CA10, NUPR1, CUX1, METTL21C, TP53TG3, TRMT10A, PGAM5, LOXL1, BTG3, CLEC4G, TM6SF1, PEA15, SAMD9L, CTXN1, LUC7L, C4A, TAGLN2, TESPA1, ASGR2, SIX4, PTTG1IP, FOXO1, BEND5, DENND11, SEMA5A, KHDC1L, MYO5B, GSTO2, CALM3, EPHX4, H1-0, DLEC1, RASSF4, EIF3E, BRINP3, CCNB1, HTR1E, MAP3K3, SH3BGRL2, CH25H, TAS2R45, ADGRF4, MARCO, SBNO1, DDX55, GRP, WSCD2, LGALS1, TPBG, ARL5A, PLEKHH2, LRIG3, LGI3, CD53, WEE1, USP37, AARSD1, PRSS3, OCM2, HMGN1, DCLK3, FEM1C, SLC67A1, L3MBTL1, CMKLR1, RADIL, KCNV1, MINDY3, ADIRF, DLG5, RUNDC1, SORCS1, NRN1, DHX8, INSYN2A, RPS8, C1orf53, HS3ST4, SOST, UBE3D, PSME3, CLDN5, PLXDC2, CABP1, NFIB, POPDC3, NETO2, MAP3K5, PDLIM5, IFTAP, MTRF1L, DDX59, PELI3, C6orf120, METTL21A, HYAL3, SMPX, KBTBD6, AP1S1, RWDD2B, PCDH11Y, NBL1, UFL1, XKR9, RPL4, RHO, MXD4, RPS10, RAD54B, AHNAK, LPL, TIA1, EMC3, CHD1, CHIC1, VXN, UIMC1, NPIPB15, NPY5R, VSTM2L, UMODL1, PIK3CD, MRPS5, BTN3A2, HLA-DRB1, FAM181A, KCNC2, PBX4, RPL18, DNAJC27, RPL30, CCDC191, BANK1, CBLN4, BTN2A2, MC4R, RABIF, SPCS2, CACNG3, AIM2, SV2C, TNK1, NDST4, CLRN3, CAPS2, RPS6, MCM3, FREM3, ATP6V1C1, GNA15, RARG, PGA3, BMP8A, CCKBR, LMCD1, FJX1, RARB, NIP7, OSTF1, TDO2, CEP57, WDR36, SPARC, CFAP144, HMGN2, BNIP2, CDK5, PREP, RAB3D, CELSR1, AQP11, CCNYL1, TIGD3, ZNF177, FRZB, ANKRD49, SNX10, LIX1, RGPD1, LIMK2, ZNF395, TAF4B, CFAP45, SYCE1, OPN3, KCNIP4, NPEPL1, KBTBD3, COL5A2, GSK3B, SLC35F4, RHOC, CDKN2D, PCDHGB4, TSEN54, DIRAS3, AQP5, OLFML2B, RPL35, CDK5RAP2, RBFA, TRPC3, NOS2, ABI3BP, CCDC136, PLXNA1, SDSL, KCNQ5, BHLHE22, LOXL2, LAMA3, GALNT13, SLC20A1, TENT5A, MOXD1, CIDEB, PVALB, DUSP3, TDRKH, SEC16B, STAT6, VSNL1, KCNS1, BRD1, SPMIP6, SEC31B, MPND, CD70, CENATAC, MEPE, ZNF662, RPL34, CD163, FAM81A, FAM13A, UBE2D4, MORN5, DYNLT3, FAM117A, LAMB3, TUBA4B, PWWP3B, PRUNE2, IQCK, STK33, P2RX5, TIRAP, SERPINF1, GAP43, KCNC3, RPH3A, STARD4, TMEM81, ADTRP, OLFM3, FAT4, MMP3, DBI, KCNMB4, LRRC4C, GALNTL5, MS4A4A, NEURL1B, SCN1B, MAMLD1, SMYD2, NACA, ANTXR2, B3GLCT, RPS20, TINCR, PMAIP1, SAFB2, ELMO3, CHD9, NT5DC3, SHD, ERMARD, RAB3B, LRATD1, C1QL2, RFK, RPS18, ATRNL1, NDEL1, SMYD4, P2RY2, FKBP1B, CDH2, WDR19, N4BP2, ZNF667, MYBPHL, FBLN2, PTPRK, PPP1R14C, RFXAP, KRT222, REV3L, CAMK1G, C8orf34, BMP8B, PPM1M, GTPBP1, HRH1, TBL1X, IP6K2, SMIM43, THSD4, TAS2R30, LRRC56, FMN1, DACH2, TNFRSF1A, DKK1, KCTD12, VPS26B, PHLDA2, SLC16A6, THOC2, RALGAPA2, STEAP2, RTKN2, PLAUR, CFP, KLK7, NEFL, MYL3, CPLX3, CFAP298, RGS22, IPCEF1, ARPC4, ATP8B2, RETREG2, RILP, NPTX2, LUZP1, ADRA1D, PRKG1, CTCF, PCSK5, TRPC1, KCNC1, ASS1, CDT1, DGKD, CHRM2, GABRQ, RHEBL1, UBXN10, BMP4, CRYM, ANKFY1, APLN, ZIM2, DELE1, WFIKKN2, ZNF365, SEH1L, LGR6, CCDC39, RYR3, CACNG2, ZMAT1, APLNR, GPATCH4, TUSC2, SMPD3, BACE2, SERPINI2, RASD1, LIN28B, HYI, UBA5, CHCHD6, KIF17, CD74, BRAT1, ZFP36, FNBP4, JAK2, CEP95, RRP12, SEC14L1, FSTL4, TSHZ2, PCDH11X, SERTAD4, ELAVL4, SH3RF1, RAP2A, ENO4, MIEF1, AHI1, PLCD3, ANO3, FANCG, HLA-DPB1, TEX29, MAL2, RPS7, RPL7, TIGAR, LRRC4, GRPEL2
Column: media-2.xlsx-Individual_gene_morph_means-Unnamed_7
Caption: The statistical overrepresentation results are provided in full in a **supplementary data file**

Genes (148): ENC1, SLC17A5, SYNPR, GSG1L, THOC3, KLK8, CYP4F12, ANKRD50, OLFM1, PLA2G4A, TNNI3, KRT33B, SEPHS2, POTEF, TRIM14, DCSTAMP, IRX3, CES5A, PAX2, GOLT1A, MGP, CFAP210, RTTN, ZIC4, OPTN, ZNF541, NUMBL, GAPVD1, CDHR1, PRSS23, TUBA3D, RYR2, TNNT1, NPTXR, M1AP, TP53I3, LRCH1, AQP1, KIAA1586, BCL6, CRYBG3, DBX2, KDM1B, TGFBI, STIM1, ACTN1, KCTD8, DOC2A, TEX26, IL20RA, GTF3A, PRRX1, TENM4, FKBP1A, HRH3, MT1G, SNX27, EPPK1, CDH12, PCDH18, HAUS7, THBS3, AKAP14, COX11, CD247, NR2F2, FSTL4, KRT31, MGAT4C, GABRE, ESD, SNAPC5, NR4A2, CYP26B1, PCDHB4, SLC17A6, DCHS2, SNRNP27, LIPH, HSPB8, KCTD4, PLCB4, BMAL1, CAMK1D, MAST3, EBPL, CELSR2, RPH3AL, FEZF1, PHF11, C8orf82, CACNA1F, BATF3, RASL12, PTGER3, RGMA, SYDE2, CRACDL, PTGER4, ITGB4, ANGPT1, SNCG, CHST8, NQO1, PRR15, ADAMTS19, FYRD1, IL1B, VWA3A, LHX6, RBM20, RGS12, DGKA, GALNT16, DEMA1, TTN, PTPN3, PPP1R1A, ZNF436, DNAJC5G, TRIM29, NUDCD3, SPIDR, CD38, POGLUT2, PDGFD, CAPSL, PARVB, DSP, PDZD2, ISG15, PPFIA4, ZIC1, CADM3, TET3, NR4A3, SULF1, SLC22A9, CAMKK1, TLL1, UNC13A, TEF, INKA2, L1TD1, PDLIM3, IL13, CFAP45, NPTX2
Column: media-2.xlsx-Individual_gene_morph_means-Unnamed_14
Caption: The statistical overrepresentation results are provided in full in a **supplementary data file**

Paper: PMC10055068
